Paper: PMC5908900
Gene lists read by software from the paper's tables and supplementary files (Rummagene). Names were converted to human gene symbols, whatever the organism studied; row order is not kept.

Column: 41598_2018_Article_24655.nxml--Unnamed_0
Caption: significant alterations in expression profiles in response to STEAP2 knockdown are summarised in Table **1**  Quantitative Real Time PCR Analysis of Array ResultsPC3IL1βKiSS1CD82MMP3MMP10MMP13SERPINE1LNCaPIGF1MMP7MET
Genes (8): CD82, IGF1, MET, MMP10, MMP13, MMP3, MMP7, SERPINE1
